Paper: PMC7501185
Source: Rummagene, which extracts columns of genes from supplementary tables. Genes are given as human symbols even where the study used another organism, and not in the table's order.

Column: NIHMS1573441-supplement-3.xlsx-Table_S2-Unnamed_2
Caption: in visit 1 samples and 2.28% (range, 0.62 - 33.55%) in visit 2 samples (**Supplementary Table S1**)
Genes (5): AR MSR1 OPHN1 PIK3CA ZFHX3

Column: NIHMS1573441-supplement-3.xlsx-TableS3-Unnamed_1
Caption: in visit 1 samples and 2.28% (range, 0.62 - 33.55%) in visit 2 samples (**Supplementary Table S1**)
Genes (14): AR BRCA2 CDK12 FGFR2 MSR1 MYC NCOA2 NCOR1 NKX3-1 OPHN1 PIK3CA PTEN RB1 ZFHX3
